Gene lists read by software from the paper's tables and supplementary files (Rummagene). Names were converted to human gene symbols, whatever the organism studied; row order is not kept.

Genes (85): DOCK6, WWP2, USP29, ESYT1, CYP4F22, ZBTB32, PDE7A, DAB1, SLC1A6, ELAVL3, HERPUD2, BAX, ST3GAL3, RERE, TNRC6B, PTPRS, ADGRL1, SLC44A2, ZNF675, ARHGAP44, LDLR, NIBAN3, TIMM44, ECSIT, P2RY11, CHKA, YIPF2, ILF3, TIMM29, SGSM2, KANK2, ADAMTS10, PKN1, PRMT1, GNG7, NDUFAF6, ACP5, EPS15L1, DNM2, ZNF443, PDE4A, DTNBP1, REXO1, ANGPTL6, ASXL1, ZNF20, SLC2A1, CARM1, PAX5, NFIX, DNMT1, PRKCSH, SAMSN1, EPOR, PKD1L1, SLC24A2, DOT1L, DNASE2, MARK4, BEST2, TSPAN16, MYO9B, CEP89, FRMD4A, MKNK2, HCRTR2, TEF, GRK4, PCNX2, C19orf38, XAB2, NPAS2, PTBP1, IFT122, GRK7, ZNF766, TRIM24, SMARCA4, EFCAB11, OXR1, ZNF653, ZNF564, ZBTB3, ZNF850, SPC24
Column: 41467_2020_19402_MOESM4_ESM.xlsx-Sheet1-Unnamed_3
Caption: Medicine genomic profiling. For solid tumors, DNA was extracted from formalin fixed paraffin embedded **1**  Supplementary Data 1

Genes (20): SPARC, SERPINE1, FSTL1, KCNJ6, NKD1, TMEM63C, JPH2, ACSL5, ENTREP1, ACTB, TBXAS1, SERPINA1, AGT, TMEM71, NTSR1, TNFRSF11B, ARHGDIB, NNMT, IL24, LGR6
Column: 41467_2020_19402_MOESM7_ESM.xlsx-Sheet1-Unnamed_1
Caption: of RNA per well, TaqMan gene expression assays (Applied Biosystems, found in Supplementary Data **4**)  Supplementary Data 4

Paper: PMC7609548
